Paper: PMC12837656
Gene lists read by software from the paper's tables and supplementary files (Rummagene). Names were converted to human gene symbols, whatever the organism studied; row order is not kept.

Column: ijbsv22p1283s3.xlsx-Detailed-Gene
Genes (110): ITGA8 DCN TRPV5 UMOD CD3E ACTA2 ATP1B1 PLVAP SLC5A2 PTPRQ ATP1A1 CD14 KLHL3 TIE1 ITGAM COL6A3 VSIG4 SLC22A8 ATP6V0D2 PLCE1 MS4A1 CD163 KCNJ16 SCNN1G SCNN1B CALB1 LUM SLC7A9 CNN1 CD22 LYZ EGFL7 BCL11B CD2 C7 FCER2 MRC1 LCK NTRK3 CD28 CLCNKA FBLN5 PODXL HNF4A CD86 DES ROBO4 CASR CD247 HSD11B2 WNK4 PDGFRA SLC22A6 CLDN19 PAX5 TMEM52B C1QA COL3A1 LMOD1 CD34 SLC22A11 CLIC5 SLC12A3 WNK1 SIGLEC1 MAFB WT1 ACSM2A ESRRB SLC26A7 ZAP70 NPHS1 PRODH2 CR2 MYH11 SLC12A1 CSF1R COL1A2 SLC4A9 NTNG1 SLC4A1 BLK ACSM2B BANK1 ICOS RHBG CD79A ITK FBLN1 MCAM EGF KDR FLT1 CDH5 CD79B CLDN16 FOXI1 IL7R KCNJ1 AQP6 PTPRO TEK PTPRB SLC26A4 TAGLN CSPG4 SLC34A1 COL1A1 BTK NPHS2

Column: ijbsv22p1283s3.xlsx-Simple-Proximal_Tubule
Genes (10): SLC22A8 ACSM2A SLC22A11 HNF4A SLC5A2 ACSM2B SLC22A6 SLC7A9 PRODH2 SLC34A1

Column: ijbsv22p1283s3.xlsx-Simple-Loop_of_Henle
Genes (10): EGF CLCNKA UMOD CLDN16 ESRRB SLC12A1 CASR KCNJ1 ATP1A1 CLDN19

Column: ijbsv22p1283s3.xlsx-Simple-Distal_Tubule
Genes (10): HSD11B2 CALB1 ATP1B1 WNK1 KLHL3 WNK4 SLC12A3 TRPV5 TMEM52B KCNJ16

Column: ijbsv22p1283s3.xlsx-Simple-Collecting_Duct
Genes (10): ATP6V0D2 SCNN1B AQP6 SCNN1G RHBG SLC4A1 SLC4A9 FOXI1 SLC26A4 SLC26A7

Column: ijbsv22p1283s3.xlsx-Simple-Podocyte
Genes (10): PLCE1 NTNG1 CLIC5 MAFB PTPRO PTPRQ NPHS2 NPHS1 WT1 PODXL

Column: ijbsv22p1283s3.xlsx-Simple-Endothelial
Genes (10): TIE1 PTPRB CDH5 KDR ROBO4 EGFL7 TEK PLVAP CD34 FLT1

Column: ijbsv22p1283s3.xlsx-Simple-Mesangial
Genes (10): NTRK3 TAGLN LMOD1 MYH11 MCAM DES ITGA8 CSPG4 CNN1 ACTA2

Column: ijbsv22p1283s3.xlsx-Simple-Fibroblast
Genes (10): C7 LUM COL1A1 DCN COL3A1 COL1A2 FBLN5 COL6A3 PDGFRA FBLN1

Column: ijbsv22p1283s3.xlsx-Simple-Macrophage
Genes (10): SIGLEC1 C1QA MRC1 CSF1R CD86 CD14 LYZ ITGAM CD163 VSIG4

Column: ijbsv22p1283s3.xlsx-Simple-Immune
Genes (10): IL7R CD3E LCK CD2 BCL11B CD247 ITK ZAP70 CD28 ICOS

Column: ijbsv22p1283s3.xlsx-Simple-B_cell
Genes (10): PAX5 FCER2 BTK CD79B MS4A1 CD22 BANK1 CR2 CD79A BLK
